Paper: PMC10818746
Source: Rummagene, which extracts columns of genes from supplementary tables. Genes are given as human symbols even where the study used another organism, and not in the table's order.

Column: toxins-16-00035.nxml-Table_1-Unnamed_0
Genes (13): CYP1A1 CYP1A2 CYP1B1 CYP2A6 CYP2B6 CYP2C19 CYP2C8 CYP2C9 CYP2D6 CYP2E1 CYP3A4 CYP3A5 CYP4A11
